Source: Rummagene, which extracts columns of genes from supplementary tables. Genes are given as human symbols even where the study used another organism, and not in the table's order.

Genes (548): ACOT7, ACTL6A, ALG3, ALG6, ALYREF, ANKRD49, ANLN, ANP32B, ANP32E, APLF, AQR, ARHGAP11A, ARHGAP11B, ARHGEF39, ARL5B, ARL6IP1, ARMC6, ASF1B, ASPM, ATAD2, ATAD5, AUNIP, AURKA, AURKB, B3GALNT1, BARD1, BIRC5, BLM, BMF, BORA, BRCA1, BRCA2, BRI3BP, BRIP1, BRME1, BUB1, BUB1B, BUB3, BUD13, C15orf62, C1orf174, C5orf34, C9orf40, CASP3, CCAR1, CCDC137, CCDC138, CCDC15, CCDC82, CCDC87, CCNA2, CCNB1, CCNB2, CCNF, CCT6A, CCT8, CDC20, CDC25A, CDC25B, CDC25C, CDC27, CDC45, CDC6, CDC7, CDCA2, CDCA3, CDCA5, CDCA7, CDCA8, CDK1, CDK2, CDK2AP2, CDKN3, CDT1, CENPA, CENPE, CENPF, CENPH, CENPI, CENPK, CENPL, CENPM, CENPN, CENPO, CENPQ, CENPU, CEP152, CEP295, CEP55, CEP57, CEP57L1, CEP76, CEP78, CEP85, CGAS, CHAC2, CHAF1A, CHAF1B, CHEK1, CHEK2, CHORDC1, CHRNA5, CIAPIN1, CIP2A, CIT, CKAP2, CKAP2L, CKAP5, CKS1B, CKS2, CLP1, CLPB, CLSPN, CNOT11, CSE1L, CSTF2, CTDSPL2, CWF19L1, CYB5B, CYP27B1, DARS2, DAZAP1, DBF4, DBF4B, DCAF12, DCAF7, DCLRE1A, DCUN1D5, DDIAS, DDX23, DEPDC1, DEPDC1B, DGAT2, DHFR, DHRS2, DLAT, DLGAP5, DNA2, DNAJC9, DNMT1, DNMT3B, DOLPP1, DONSON, DPP3, DSCC1, DSN1, DTL, DTYMK, DUT, E2F1, E2F2, E2F4, E2F7, E2F8, ECT2, EED, EFTUD2, EHD4, EIF1AD, EIF2S2, EIF3J, EMC4, EMC9, EME1, ERCC6L, ERI2, ESCO2, ESPL1, EXO1, EXOSC3, EZH2, FAAP24, FADS1, FAM111A, FAM111B, FAM76B, FANCA, FANCB, FANCC, FANCD2, FANCG, FANCI, FANCM, FBXO45, FBXO48, FBXO5, FEN1, FIRRM, FNTA, FOXM1, FOXRED1, GABPB1, GANAB, GANC, GART, GAS2L3, GCHFR, GEN1, GGH, GINS1, GINS2, GINS3, GINS4, GLA, GMEB1, GMPS, GOSR2, GPR19, GPSM2, GTSE1, H2AX, H2AZ1, H2AZ2, HASPIN, HAUS2, HAUS8, HELLS, HGSNAT, HJURP, HMGB2, HMGN2, HNRNPA2B1, HNRNPL, HNRNPM, HNRNPR, HOOK3, HROB, HSPA8, HYLS1, IFT46, ILF2, IMMT, INCENP, INTS7, IQGAP3, KATNA1, KDM4D, KHDC1, KHDRBS1, KIF11, KIF14, KIF15, KIF18A, KIF18B, KIF20A, KIF20B, KIF22, KIF23, KIF24, KIF2C, KIF4A, KIFC1, KNL1, KNSTRN, KNTC1, KPNA2, KPNA4, KRR1, LBR, LCMT2, LGALS7B, LIG1, LIN54, LIN9, LMNB1, LMNB2, LRR1, LRRC34, LRRC57, LSG1, LYPLA1, MAD2L1, MAP6D1, MAPDA, MAPRE1, MASTL, MCM10, MCM2, MCM3, MCM4, MCM6, MCM7, MCM8, MCMDC2, MED19, MELK, MFAP1, MIS18A, MIS18BP1, MKI67, MMS22L, MND1, MORF4L2, MPHOSPH9, MRE11, MSH2, MTA2, MTBP, MTERF3, MTFR2, MTG1, MTMR2, MUS81, MYB, MYBL1, MYBL2, MYNN, NAE1, NASP, NCAPD2, NCAPD3, NCAPG, NCAPG2, NCAPH, NCBP1, NDC1, NDC80, NDE1, NDUFS1, NEDD1, NEIL3, NEK2, NEMP1, NKAPD1, NMD3, NOL10, NOL11, NRARP, NSMAF, NSMCE4A, NUDCD1, NUF2, NUP155, NUP85, NUP93, NUSAP1, ODF2, OIP5, ORC1, ORC6, PA2G4, PAK6, PARL, PARPBP, PATL1, PBK, PCGF6, PCLAF, PCNA, PCTP, PDRG1, PDSS1, PFN4, PGAM5, PHF19, PHTF1, PIF1, PIMREG, PKMYT1, PKN3, PLK1, PLK4, PNO1, POC1A, POGLUT3, POLA1, POLA2, POLD1, POLD3, POLE, POLE2, POLQ, POLR2D, POMK, PPM1G, PPP1CA, PPP1R8, PRC1, PRIM1, PRIM2, PRKDC, PRPF19, PRPSAP1, PRR11, PSMC3IP, PSMD11, PSMD12, PSMD14, PSMD2, PSMD7, PSRC1, PTBP1, PTCD3, PTTG1, RAB38, RACGAP1, RAD18, RAD21, RAD51AP1, RAD51C, RAD54B, RAD54L, RALY, RANGAP1, RASL12, RBL1, RBM14, RCC1, RDX, RECQL4, REEP4, RELT, RFC2, RFC3, RFC4, RFWD3, RIPPLY3, RMDN3, RMI1, RMI2, RNASEH2A, RNF168, RNF26, RPAP1, RPL39L, RPS6KB2, RPUSD2, RRM1, RRM2, RTF1, RTKN2, RUMY1, RUMY2, RUMY4, SAC3D1, SACK1D, SAE1, SANBR, SASS6, SCLT1, SCML2, SENP1, SENP5, SF3B2, SFPQ, SGO1, SGO2, SHCBP1, SIRAL1, SKA1, SKA2, SKA3, SKP2, SLC16A1, SLC35D2, SLC37A4, SMC1A, SMC2, SMC4, SMNDC1, SMPD4, SNRNP40, SPAG5, SPC24, SPC25, SPDL1, SPIN4, SPINDOC, SRP54, SRSF1, SRSF2, SRSF3, SRSF7, SSRP1, ST3GAL2, STIL, STIP1, SUV39H2, TACC3, TAF5, TBC1D31, TBCD, TEX30, TFDP1, THOP1, TICRR, TIMCC, TIMELESS, TIPE1, TK1, TKFC, TMEM138, TMEM62, TMEM87A, TMPO, TOP2A, TOPBP1, TPX2, TRA2B, TRAIP, TRIM59, TRIP13, TROAP, TSLIG3B, TTC9C, TTK, TUBA1B, TUBA1C, TUBB, TUBGCP4, TUBGCP5, UBE2C, UBE2T, UBE2V2, ULBP3, UNG, USP1, USP13, USP28, USP39, UTP18, VCP, VPS18, VPS39, VRK1, WDCP, WDHD1, WDR53, WDR62, WDR76, WRAP53, XK, XRCC2, XRCC6, YEATS2, ZDHHC5, ZFP30, ZFP82, ZGRF1, ZNF257, ZNF367, ZNF492, ZNF695, ZNF77, ZNF93, ZW10, ZWILCH, ZWINT
Column: 12935_2021_1953_MOESM5_ESM.xlsx-Sheet1-Genes_correlated_with_RAD51
Caption: After searching UALCAN, we obtained **5**  Additional file 5: Table S1. Genes correlated with RAD51 in UALCAN

Paper: PMC8097773
